Source: Rummagene, which extracts columns of genes from supplementary tables. Genes are given as human symbols even where the study used another organism, and not in the table's order.

Genes (6): HDAC10, HDAC2, HDAC3, HDAC8, PAK2, PAK3
Column: research.0670.nxml-Table_3-Isoforms

Paper: PMC12038163
